Gene lists read by software from the paper's tables and supplementary files (Rummagene). Names were converted to human gene symbols, whatever the organism studied; row order is not kept.

Genes (442): RMND5A, ARG2, PFKL, TUFM, ATP6AP2, INPP1, ACAT1, LTA4H, AIFM1, STK11, TRIM59, GSTK1, TOMM22, FOXO3, NEFM, GPD2, NSF, ETFB, USP46, MAP1A, SSR1, TUG1, GCKR, ADCY9, NDUFA13, CDKN3, VCAM1, MAP1LC3B, KRAS, ZBTB1, PRKACA, HMGB2, SP3, CD274, USP48, EIF3A, LTF, UQCRQ, MMP9, HAGH, CD63, CCT3, GREM1, SLC16A3, MMP1, STAT2, CANT1, VWF, CIRBP, KLF8, AHSA1, PELI1, RBM10, USP14, RORA, THOP1, PRKD1, MITF, RFC4, COQ7, WWP1, PYGL, CTSD, PGP, CRIP2, RCOR3, GTPBP4, S100A10, LETM1, GSR, ACSL1, FAH, ISCU, GALE, GNPDA2, KLF4, ACO2, SYNCRIP, KLF2, G6PD, DERA, ANPEP, DAZAP1, GSTZ1, RBM22, CTH, HDGF, FGFR1, ACTC1, SIGMAR1, CCT2, PMM1, CSNK2A2, EED, NR1I3, CYB5R3, IGF2BP1, APOE, TET3, TUBA1B, CALR, LASP1, TUBA1A, MMP13, ACTB, ALAS2, PPIH, FAM162A, SFN, GLRX, GATA6, EIF5A, PTGES2, SNAP23, NUP54, RNF7, IRAK1, MARCKS, PIM3, TPM3, OGDH, UTP14A, ZFX, RAB33B, PDGFRB, USP4, USO1, CDIPT, P4HA1, TRAF6, MAGED1, ODC1, CAMKK2, RB1, METTL3, RBM3, CRTAC1, SLC4A1, TGFB2, HMGB1, CRYM, ALDH3A2, HYOU1, SIPA1L1, AAMP, SIRT1, ACOT9, COX10, NCOR1, PTPN1, ARF3, PSMD2, STIL, HIPK2, PSMA4, POMC, UGT8, SSR3, PDK2, EIF4A2, TKT, PLCG1, DUSP16, GNAS, NOS3, LGALS3, LDHAL6B, UPF1, CPNE2, NOX4, NTRK1, FLCN, DCXR, HK1, QDPR, RPN1, DBNL, IRF4, MVD, IRX3, DDB1, GNG11, BCKDHA, VPS35, CTNNB1, TOP1MT, TSKU, TMED2, RORC, KCNJ5, CDK7, GPX4, STUB1, GTPBP3, IDO1, TEAD3, RSL1D1, ISOC2, TSLP, WSB1, RPN2, ITGAM, TOMM20, MT1G, CA8, PTPRS, OTUB1, GNG5, GPM6A, DAPK1, SOX4, UGP2, PLXNA4, TNFRSF1A, OLA1, PSMD1, SPTBN1, DDX56, CISD1, SRPRB, PAICS, FDFT1, ZBTB10, SLC45A2, CCT5, PGM2L1, CDK10, RASSF1, HMGCR, HDAC2, CDC5L, TNNI3, WEE1, GAS1, SLC25A33, CPSF6, HRAS, PXDN, BLVRB, INSR, CNP, HOXA1, PES1, UBP1, YWHAE, JUN, POLDIP3, GNS, BRD4, GNPDA1, HSPA5, PFN2, IMPDH2, CSF1, CDK9, IGFBP1, HMOX2, CXCL12, SFMBT2, BAP1, S100A2, ASPH, ABCC1, DDX50, TNFSF11, PNN, GOLPH3, IFIT3, CCND1, E2F3, RPL22, ADCY3, PDIA6, ZNF185, SELP, ENG, KHDRBS1, DPP3, HTATIP2, MTHFD1L, VPS26A, BMP6, CKAP4, MAP2K2, ELK1, STK25, EDEM3, MYH10, RPL15, CANX, DDX17, MRPS34, TWIST1, TF, AXIN2, ALDH1B1, SLC16A6, ADAM17, ERBB4, CALCA, RPL5, HNRNPD, PER2, PDS5A, PGD, GNG7, ACMSD, COPB1, SLC29A2, ERH, GLA, NRP1, AKR1C3, IRS2, TNFAIP8, GPC4, COASY, ADM, UGDH, SLC25A27, CDCA5, UBE3A, RPL13, CKB, YWHAB, ADNP, SEC13, GPR35, PDPR, GLUD1, CCDC86, RFX1, DBI, LDHB, HADH, RBP3, SSR4, IRF1, RHEB, HAS2, GPS1, MAP3K5, RFC1, DAXX, MUC1, MICA, PPP2CB, PPP6C, ASNS, LUC7L2, RBBP4, ATAD2, RPL14, OCIAD1, TFCP2, VEGFC, NQO1, RET, FTL, NDUFAB1, DUT, TYMP, AMOT, HLA-C, SOX2, IGFBP3, TXNDC11, STAT1, YME1L1, WASF1, STK35, CA3, THRA, NR1D2, PGK1, SETD3, DNM2, TUBA1C, GSTO2, PEX26, PXK, ALG3, EPHA2, ADAR, PRLR, PGM2, CLIC1, SH3PXD2A, SIRT5, SQLE, ZYX, TP53I11, BAIAP2L1, NPY, CNBP, RELB, ACE2, TIAM1, RDX, EPHA3, PPIA, KANK1, PNPLA2, AKR1B1, PRKCZ, COX4I2, TUBA4A, FBXL3, PDIA4, OXCT1, C4BPA, COXFA4, SNW1, PYY, MUSK, PRKDC, PRKAR2A, FDXR, KLF9, ADCY4, BTG3, IPO4, TLR2, HADHA, PIK3R4, ERLIN2, ADRB2, MRPL12, EIF3D, SERPINA1, CDC42, PSMB5, CD276, EZR, IGF2BP2, NUDT11, PPM1F, AASDHPPT, STXBP1, IL13, UBE2T, REST
Column: 13018_2025_6072_MOESM1_ESM.docx-0-GLRGs

Genes (433): FOXP1, KLF5, ADIPOR1, HOXC8, FCER1A, ACLY, GYG1, DRD2, NTRK2, TRIM27, SLC2A1, CLDN1, CETP, PPP2R3A, ATP8B1, CPEB4, KAT2B, AXL, DST, ISG15, EIF3I, HAVCR2, PNPLA6, ACKR5, NDUFA1, DIAPH3, DNAJC8, ATG12, MYEOV, CBY1, PECAM1, ATN1, RTN4, KPNA1, PDX1, INHBA, MYBBP1A, EML4, ROCK1, TRIM47, RPL11, IL15, IPO7, HNRNPM, PTTG1, EEF1A1, TXNIP, SPHK1, MFAP1, PRKCE, ERLIN1, ATXN3, TCP1, ADH1B, LPL, RPS27A, DCN, EIF4A3, NR2F2, RNF20, HDAC4, ATP1A1, USP22, BARX2, RYR1, ZNF410, YY1, PPP2R1B, GPR65, ALKBH5, DARS2, CCT4, DBH, RRM1, GSTP1, TRPV2, ANAPC5, RDH11, TACC3, DNMT1, GSDMD, SERPINH1, RUNX3, CDK5, POF1B, COXFA4L2, PHKG1, MCM7, SLC25A10, NDUFB10, FOS, ACTN3, ASL, SDHC, AKT1S1, DDX46, NR3C1, PHGDH, UBE2I, CBX5, RUNX2, ACADM, SMARCA4, PRPS2, CD36, BCAR1, NFE2L1, PROM1, MAP4, KBTBD3, HSP90B1, FN1, GSS, MNS1, HSD17B12, SRC, SENP3, TRPM2, PARP2, PANX1, DYSF, HLF, CFH, SLC2A4, NPAS3, RARRES1, DLK2, AGTRAP, SEC11A, LCN2, DNAJC10, MIF4GD, STAT5B, SCRN1, NEU1, NUP85, LAP3, RBMX, ME2, NET1, DCD, NECAB3, ABCB5, JUND, ZNF479, ATF3, SLC16A2, PDZK1IP1, TNFAIP3, FTH1, MAOB, TNC, TREM2, SUB1, BAMBI, NCOA1, SPARCL1, PCSK1, MED13, RBBP7, ACTL6A, PARG, TBC1D5, EWSR1, CYCS, PRPF31, PIWIL1, BPI, BAG2, PLOD2, UNC13C, SEC16A, RIPK3, PAK1, CYB5A, AQP3, MTDH, PDCD6IP, FOXM1, HMGB3, FLT1, PTEN, SLTM, GNB3, SLC2A12, CALU, AHR, ANAPC4, HPRT1, IRS1, CHLSN, PPP1R12A, TINF2, MUL1, NAP1L4, NDUFS4, YWHAH, PTPRK, NCLN, NODAL, PPARA, IDH3B, ENO3, PSMC3, LIF, HNF4A, DKK2, ATF6, BIRC2, ETFDH, MYCN, WDR77, AIF1L, CCL5, OTUB2, PPP2R5D, ANKRD28, FUBP3, COX4I1, TAT, FABP1, UBR4, TRAF3, CAMK4, TRIM37, GOT1, PRPF19, LEMD3, THOC1, CDC25A, SLC5A3, NUDT10, PPP1CB, DGKQ, SMARCD3, CCT6A, KAT2A, TRIM35, SLC25A11, POLDIP2, CFL1, MRPL28, LBR, THRAP3, GLUL, NQO2, PFKFB1, MPST, RAB10, ANK2, FCGR2B, LIFR, SALL4, ATG2B, PABPC1L, TBX15, BCL2L11, DHX9, SMYD3, NUP155, PPP1CA, MYOF, FSD1, HSPB2, RUVBL1, TAPBP, ULK2, ADCY6, ADPGK, DDX6, PHKA2, GDF11, PPP4R1, AMPD3, ZBTB20, PLD1, ZFR, S100B, MAP3K4, SNRPD1, GGH, AP1G1, YPEL5, NCCRP1, MFN2, PIP5K1C, FBL, CCT8, IPO8, PPT1, GDA, ATP6V1E1, CDKAL1, SPTLC1, MAP2K1, TXNRD2, HDAC9, DHX36, CARD14, HOMER3, EDARADD, SLC16A9, BDNF, SREBF2, MTA1, ZDHHC9, LAMB3, PSME3, ACTR3, C12orf57, WTAP, DEK, EEF2, KEAP1, PARP1, RACGAP1, CAMK2B, KRT9, FLI1, DPYSL4, CFLAR, SNRPA, NUP160, MSN, GGCX, DPM1, RIOK1, ANP32E, GLCE, HHIP, CBR1, PRDX6, ADIPOQ, RBM25, ME1, PPP1R9B, ELP3, GSN, VIM, MLEC, FGFR4, BIN1, IFIT1, KSR2, MIP, SMYD2, TCF7L1, ASAH1, BRD9, SDCBP, SPAG4, IFT25, ARG1, PA2G4, SLC2A6, HARS2, FNDC3B, RPL3, NR5A1, NF2, GNB1, YES1, MFF, BIRC5, ATP6V0C, PPARD, RAE1, TUBB, GUSB, MYH2, GJA1, TRIM24, NEFH, HSD11B1, ABCB1, GTF3C5, FARSB, DSC3, KCNJ11, TNFRSF9, SLC8A1, STIP1, MMP3, IL10, NCAM1, FABP4, SLC25A19, ALDH9A1, SERPINB2, TP73, TMBIM6, TYMS, LRPPRC, SSBP1, SLC37A1, EIF2AK4, OAS3, GCGR, ITPR2, BDH2, ADCY10, TFAP2A, NPM1, KYNU, IL22, HSP90AB1, TNFRSF10A, LPIN1, RPL38, BECN1, SLC39A14, WBP2NL, SLCO2A1, CRABP2, UBE2V2, GAPDHS, RRBP1, ALB, PGK2, RPL28, TRIM14, RRAD, PTX3, ABHD5, SPSB2, SNRPC, KHSRP, TFRC, CDKN1B, RPL10, HSD17B10, SOX13, SLC2A3
Column: 13018_2025_6072_MOESM1_ESM.docx-0-GLRGs_1

Genes (439): CDKN2A, LMO7, BZW2, MDH1, PKN2, FHL2, SP110, TP63, RIN1, GPR4, SENP7, NDUFAF1, MGAT2, ELAVL1, DHX33, RUNX1T1, SYT5, DLX2, CDC20, EIF3L, MYO1A, AK2, ABCC8, RFC2, FGF2, UNG, PTPN3, EEA1, MRPL13, RPL8, CASP9, MYH4, ABCF2, UBE4B, PIK3R1, ADD2, PLK1, PRODH, APP, TRAF2, WAS, SLC16A14, CKM, UBC, GRPR, IRF3, MPRIP, PRMT6, LRRC40, HNRNPC, PRPF40A, NRF1, CBX2, TOR1AIP1, CYFIP1, TXN, BCS1L, PRPF4, TMPO, PON1, NAMPT, PKMYT1, IGFBP7, DHRS2, SLC28A2, HDAC1, CD69, SBSN, CAPZA2, IL32, PRKCA, TLR3, RAP2B, PSMD7, LOX, PALMD, HSD17B4, SUMO1, EHD1, REEP5, FCHO2, COPS5, TREH, PSAP, BMP15, FANCA, NPC1, GNG12, LONP1, PLK4, NCOA3, MAP3K2, DVL2, GTF2I, XAB2, QSOX1, APOBEC3A, TP53BP2, TBC1D15, NRK, XPO1, CHAT, GANAB, CTSK, BPGM, OXA1L, RAPGEF2, PSMB4, BDH1, SPARC, CAND2, SEC23IP, SLC12A2, CEBPD, ZC3HAV1, TRAP1, ARF1, TPI1, STAG2, IL1A, SCAMP3, MYB, NOLC1, IGF1, SLC45A4, SND1, ALDH7A1, ATP2B1, TLK1, NDRG2, PCBP1, PIM2, SH3GLB1, BRCA1, COL4A5, NUDT5, ONECUT1, APRT, NKX2-1, MAGI3, MR1, STC1, SLC25A3, ZBTB35, RNF13, FKBP1A, CD28, RAI14, SKP2, TRIP11, PRNP, CAT, DBN1, LDHAL6A, S100A8, HSPA4L, DIS3, MGST3, PGR, GALT, MGAT5, KAT5, SCFD1, TMEM33, CFTR, CSDE1, SNCA, CRTC1, NME4, KNDC1, PRKAR2B, RANBP10, ARHGAP25, VAT1, TPM2, MRPL40, PTGR1, RHOT2, PTPN14, IL3, BSG, DNMT3A, WDR26, LPAR2, PKP3, NDUFV1, FLII, NXNL1, KPNB1, GNAI3, AATF, KRIT1, ZBTB2, ATP6V0A4, EDN1, PFN1, USP21, DHDDS, ESRRB, SDS, ANXA10, ENTPD5, CPT1C, CTCFL, OGG1, PLG, ALDH18A1, THOC5, NF1, ETFA, PTN, PFKFB2, C5orf15, PFKFB3, MGA, PHB2, RRAGD, BBC3, MTCH2, ID2, MT2A, RPS11, APAF1, AFG3L2, PRPS1, STAT3, HMGA1, THBS1, POSTN, CAPG, USP44, G6PC2, ACTG1, CRY2, FAS, PKN1, ACBD3, DHX16, HDAC8, SEC61G, PRDX4, CD38, ZFC3H1, MLX, MCL1, SLC4A4, NDRG1, MKI67, CLN3, NPPA, XPC, KRT19, DLX6, FAP, CDKN1A, SLC38A1, PIP, AAAS, SLIT2, CA12, ABL1, SLC14A1, CLK1, BANF1, PAXIP1, ARMC8, MLLT3, IQGAP1, MARK4, RNASE3, ANXA5, COPB2, CYTL1, ALDH1A3, ISLR, FGD5, CYP11A1, SACK1F, HGF, MAPK14, CCT7, CXCR4, PRKD3, PKP2, CCND2, CLOCK, SLC13A5, PIK3CG, COMMD1, APOA5, ADAM12, NFKBIA, PRKCI, CASP7, NUP153, DPY30, HMG20A, CTCF, KCNN4, LIG1, CTNNA1, PLA2G7, FAM111B, CKMT2, SLC16A10, SERPINB7, MAPK8, PML, HSPA12A, ZEB1, USP39, PIK3C2A, GEMIN4, XDH, NGB, DHX15, ALDH2, MYO1C, SUCLG1, RANGAP1, CCNG1, DFFA, SETD1A, PHF20L1, LEP, U2AF2, PSAT1, ACP1, SOCS2, WNT5A, PTBP1, SEC61A1, HSPG2, FOXC2, AGER, ING4, DNAJA1, CTSB, VEGFA, GDI1, ALDH3A1, TPT1, VDAC3, ITGB2, TOM1L2, VASP, AGPAT2, RNF8, POLE, NRBF2, NUDT1, PSMC5, CHI3L1, HTT, LDHC, PEF1, PDCD4, SLC1A5, RHO, VHL, USF2, NEK9, ARRB1, IDH1, SAMHD1, KIF15, ROCK2, GTPBP1, EPB41L1, DDX3X, RAF1, SYN3, NUFIP2, RPS3, SLC25A4, TUBB6, NKX2-5, SLC25A5, ISOC1, GYS1, UNC45A, FOXP3, GAPDH, USF1, LDB3, L1CAM, IAPP, PIM1, PARK7, SIK2, MED1, VCP, FBXW7, SLC9A1, HADHB, MSH6, ICMT, FGF23, KLF10, NEK1, PCBP3, TP53INP1, TRPV1, NDUFS2, DCTN4, OASL, CPT2, ANXA2, DPPA4, INPP4B, SLC6A8, TNRC6B, ITCH, SENP2, RAPGEF4, ADAM2, LIPE, TGM2, PRKAA1, UACA, HLA-A, SIRPA, ADORA1, CAPRIN1, HERC5, KCTD2, PID1, PRKCD, ULK1, ADORA2A, CIAPIN1, ZNF132, GLS2, SPTAN1, ESRRG, LIMA1, UGT1A6, FZD3, CD46
Column: 13018_2025_6072_MOESM1_ESM.docx-0-GLRGs_2

Genes (430): RCC2, INF2, FIS1, REN, DDB2, TRA2A, TKTL1, RBM28, FARSA, SLC9A3, PCBD1, FARP1, SNRNP70, SMARCA5, ATIC, NR2F1, PBRM1, HNRNPUL1, CDH2, USP10, BAIAP2, NUP107, WBP11, NUP62, MMS19, ITGB7, COPG2, CNN3, ALDOC, USP28, NLRX1, ITGA4, FBXO22, P4HTM, FBXO31, UMPS, KISS1, PPFIBP1, CEBPA, POLK, JOSD2, DISC1, AKR1B10, TSC2, ERBB3, SEMA7A, CASP8AP2, CTBP1, BCL2L1, CUEDC2, ACSL3, GABBR1, UCHL1, KDR, RHAG, RNF31, FABP3, TUBGCP3, SEC63, NAPG, HIF1AN, GTSE1, AGK, HNRNPA2B1, LIPC, POLG, EPSTI1, DYNC1H1, STYK1, PSMD6, KHDRBS3, HOXA3, FTO, TCF7L2, LHX9, RAB14, APC2, LPIN3, VCL, TERF2IP, SLC16A11, VARS2, LGALS3BP, SVIL, TRIP13, SNAI1, GNPAT, APBA3, CUL2, JUP, TFAP2B, CYP7A1, GHRL, NEK3, SCD, AR, TGM3, SOX8, TOE1, SMURF1, DNAJA2, SLC17A5, AMOTL2, HUWE1, ACADVL, RNF146, FCN1, INS, CYBA, LMNA, ING5, SFPQ, UBXN7, FOXO4, TUBA4B, CSF1R, NCOR2, IL7, PEX6, PRKAG2, MSTN, PAX5, STOML2, ATXN1, RAB38, OPA1, FBP2, HSPA6, GLS, ACRBP, TRIM63, PIK3C3, TCF19, TMPRSS11B, NRG1, ETS1, NAGK, DLD, NR4A1, UTRN, ARL15, VCAN, ZNF350, RPL13A, SUPT16H, SLC1A3, NUP88, NEDD4L, IVNS1ABP, GCK, SNX9, CENPF, GUCA2B, SHH, VAPB, PLOD1, USP8, GNAI1, SPRY2, DIO3, TNFSF13B, IRF5, E2F2, UCP3, EMD, TYR, GPIHBP1, NPEPPS, RANBP9, SMAD4, TSG101, SHMT2, YWHAG, MCAM, ADCY7, UCP2, ARNT, MT1M, USP6NL, FLG2, ME3, SLC7A5, DDAH1, CDK6, AKT3, PKP1, RPA2, SOD2, SNCB, AURKA, HMCN1, COX5A, TBKBP1, PLXNB3, XBP1, MYC, TNKS2, SLC25A31, PTPN23, GRINA, EFHD2, CTNNBIP1, IFT88, RAB7A, SIM2, DBT, GIT1, SLC25A17, P2RX7, USP11, S100A9, GNG3, RNH1, HDAC3, ARL8B, AK1, ADAM10, FOXA1, KRT7, NFAT5, PIK3CB, PIK3CA, CAD, ALDOB, MTNAP1, RNF123, ACTN4, MAPK7, MAEL, LEFTY2, PFAS, UBE2N, TEAD4, GNG13, ARL5B, NOC2L, STT3A, WDR76, ZSCAN4, LRP6, PELP1, PCMT1, CREBBP, NUP188, TNPO1, IL6, NEFL, EPO, SP1, TPR, ZNF232, F5, COX6C, SOD1, F2RL1, DYRK3, RAC1, PPARG, IPO9, CYLD, NAT1, TRIM21, EP300, PDK1, VAMP2, C1QTNF1, EZH2, PAK2, POM121L2, BPTF, SPI1, SQSTM1, SMPD1, FLT3, PRDM14, FCAR, RHOD, MXI1, TRPC5, GFAP, NR0B2, NFKB2, FKBP8, OGT, NGF, UBA52, DDX24, HK2, ERCC6, H6PD, ETHE1, FH, MTO1, TJP1, OVOL2, ACSF3, ATG7, CREB1, COPA, PRDX1, USP15, ADAD1, G6PC3, SETD7, PDSS2, APEX1, ZNF211, CNPY2, SERBP1, MPDZ, NUDT4, NR1I2, EGFR, PRRX1, SMAD3, C1QBP, GMNN, COQ9, PDIA3, CUL3, AGL, KHK, SLC22A16, TRAF3IP3, MMP14, RAD21, GOT2, TG, EIF3B, SLC7A8, DUSP9, CLTC, SLC5A8, SMAD5, SLC13A2, LIN28B, RICTOR, VAPA, SIRT6, MOG, CSNK2A1, LAMP2, NR1H3, INSL5, FOXO1, JAGN1, SEC23A, TPP2, MICB, TIMP1, RELA, BAX, MEST, ECM1, FADD, SF3A3, HSPH1, RUFY3, DLAT, OSBPL2, ATOH8, LMNB1, PSMD14, LAMC1, BAZ1B, SNX2, NONO, ATP2A3, SCN1A, SDHD, NOS2, LGALS9, UQCRC2, ABCE1, MMP12, SMG5, PPP2CA, SLC37A4, SCARB2, SUZ12, PLCE1, GABRA1, CDCA3, BTRC, EIF6, VTN, NUP43, MBD1, CASP8, LPAR1, CDKN1C, PSMD9, SF3A1, TLR4, PSMD10, GART, HSDL1, RHOA, MRPL42, NRBP1, AQP1, ADRA1A, PDLIM7, TARDBP, GNG8, PGM1, VIL1, GPD1, GALK1, SLC11A2, HNRNPL, FMR1, LPCAT3, ATP6V0E2, MPI, ARF4, NDN, YWHAZ, NTS, MAPK3, USP7, MAP1LC3A, POR, DNAH2, STC2, FKBP5, HSPA14, PPP1CC, SAGE1, ADK
Column: 13018_2025_6072_MOESM1_ESM.docx-0-GLRGs_3

Genes (438): PDK4, NUMA1, NDUFA8, MACC1, XRCC1, WWOX, PADI3, SERPINA12, USP5, UBA2, NRGN, PDCD10, PTPRZ1, SKI, PLA2G2A, ALDH1A1, CPT1A, GPHN, SNRPB, LSM4, OTX1, LSR, HNRNPK, TSPO, GNAI2, POU1F1, CAMK2D, PIAS3, POU2F2, TUBB2A, HMOX1, EHHADH, KRT2, FLVCR2, ZBTB7A, HNRNPR, N4BP3, SAFB, TAGLN2, SLC29A1, RPLP2, PTGS2, CCL20, IER3, PRG2, VPS33A, RHBDD2, EGF, HIF1A, SLC24A3, DIRAS3, KRT17, GNB4, EMG1, RAB5A, ARHGEF7, NUP35, ATP1A3, DCUN1D1, HNF1A, DPF2, CXCL5, NOTCH1, USP25, USP47, PRKACG, RANBP2, MYO1G, PTPN6, KRT10, ANXA1, PPP1R8, NKX6-1, C3, CORO2A, GK, FSCN1, HSD11B2, CCNG2, CORO1C, GIPC1, LMCD1, KIF14, CCND3, THRSP, IDH3G, GYPB, PLAUR, SLC38A2, PCK1, ARCN1, TGFB1, CBL, CRYAB, AXIN1, NMU, MARK2, IFIT5, BAG3, TRIM32, AHNAK, FASN, LATS2, SETD5, XPOT, TRIM26, DNMT3B, CD4, FSTL1, HNRNPA3, PODXL2, BOLA3, TCN2, EAF2, TRIM23, PPAT, DUS3L, RETN, KLK10, DKK3, TMOD3, UXT, PJA2, FOXP2, PNPLA3, RALA, SMURF2, CA10, SLC16A7, DDOST, PTS, PKLR, TSC1, PSMA3, GSTM3, SLC2A5, MSH2, IL17A, DHRS13, NCOA5, ARHGDIA, GDI2, SHC1, SEC22B, DNAH8, SLC25A29, GFPT2, TPM4, AGRP, BCAT1, MBNL1, SIRT4, SIX4, PPBP, CPSF3, RALBP1, ITGB4, MET, EPB41, GRP, SMC3, MYH9, MAEA, NDUFS3, RCAN1, B3GALT5, GLI1, CBX3, MYL6B, MYH11, PCBP2, PDE3A, PRDX2, SNRPD2, SMARCA2, ADCY1, DSTN, FOXN3, LRRCC1, ZNF143, ACIN1, KRT1, ITIH3, ESR1, MAP3K14, PNKP, MCCC2, MAP2K7, TYRO3, NR1H2, RBP1, P4HA2, KIF2A, NAP1L1, MLXIP, PTK6, ECD, E2F1, TKTL2, SOX9, POU2F1, SLC2A9, TTBK2, TAF12, KCNJ4, PYGM, P2RY2, PRKCG, NCBP1, MB, SFXN4, HNRNPH3, JAK1, NDUFA5, CDKN2B, PEX14, EIF2AK3, DICER1, TP53, MAPK10, CTSA, ITGAX, DNASE1L1, ACE, PDHX, PFKP, NRIP1, PRPF8, BCLAF1, SLC30A8, ARF6, COMT, ABCC3, HELLS, SOX10, PADI1, RBPJ, ERG, BRAF, KNG1, CBX7, TP53BP1, ATM, CAMK1D, USP29, FNDC5, TRIM28, RAB2A, MAPT, ACSS2, JAK2, CEP55, HK3, FBP1, CLIP3, DNAJA3, TBC1D8, ANGPTL4, TUBG2, NOX1, FGF9, NUP98, AMFR, TBK1, TMF1, UBE3C, CDK2, RBP4, MAPK1, PRKAB1, SMAD9, FUT7, DDX5, TFE3, NR1H4, GNG2, PRKAR1A, JUNB, NUP205, LBX1, PFKM, AKT1, IGF2BP3, ZFP36, GRHL2, CREM, NUMB, SIGLEC7, ARHGAP1, NUP210, C5orf24, ALK, CCDC88A, HMMR, PER1, TWF2, EIF5A2, PPP5C, ATP2A1, PBX3, NCBP2, S100A4, SLC16A8, LATS1, SMTNL1, SLC5A12, SCYL2, DYRK1A, MAP3K9, PC, RIPK1, BCDIN3D, SSB, PPARGC1A, WNT2, ZNF224, UBE2C, VIP, SMO, NDUFB9, TPM1, HKDC1, UGCG, CCL18, PSEN1, LRCH3, PDPK1, TPX2, PSPH, UBAC1, ALDOA, ADORA2B, SLMAP, ESRRA, PYCR1, HCRT, IDH3A, HMGA2, PTK2, SLC27A3, RPL27A, PKD2, WDR1, GPT, MUC16, CAV1, CYBB, SF3B3, TERT, YAP1, GUCY2C, MKKS, MPO, SEC23B, P4HB, SKP1, SEMG2, DECR1, GSK3B, HSPA9, WWTR1, GNG4, CBFA2T3, CTLA4, IREB2, RARA, IFNG, MTHFD2, CTSH, DPYSL2, CYC1, MFN1, ARL1, GNL2, TXNRD1, PINK1, GFPT1, NOL10, THRB, GPR162, SERPINE1, PGAM5, G3BP1, FOXD1, SLC16A4, RAPGEF3, PMPCA, ENO2, LIN7C, U2AF1, UBE2O, BBS10, RHOG, RBM4, MAPK9, MDM2, BCL2L2, ECT2, CAP1, NUP133, GAA, TEAD2, PDHA2, DDX28, ANGPTL2, CLDN6, GNRH2, DSC1, HIVEP2, RMND5B, HDAC11, ERN1, NFE2L2, RPS6KB1, CD47, TIMM44, TTF2, DYNC1LI1, RPS6KA3, ABCD1, TRIM66, ANXA6, FOXK2, CD34, MAX, XYLB, SENP1, SLC13A3, LENG8, AURKB, YTHDF1, KIAA1614, DENND4C, NOS1, CBR3, GAD1, SRP72, NCOA2
Column: 13018_2025_6072_MOESM1_ESM.docx-0-GLRGs_4

Genes (435): HNRNPA1, GNRHR, SUCLA2, SUCLG2, ZIC5, SAE1, GAMT, KIF3A, PRMT2, PSME4, UCP1, CNTNAP4, NFIX, MLYCD, LEMD2, PYGB, OSBPL3, CSNK1A1, SNAI2, PLA2G6, KIT, TUBA8, CXCL1, FOXE1, PPP2R1A, DRD3, SCARB1, AMOTL1, NEK2, SLC25A1, CRP, MBOAT7, LRRK2, NR5A2, CHUK, EIF3E, FOXA2, DNM1L, EIF4E, B2M, APOA1, UBAP2L, HSPA4, CALCB, SLC25A20, MYBL2, NDUFS1, SEC24D, PDHA1, USP24, MBTPS1, PMAIP1, DHCR24, SETD2, LGMN, PGAM2, HSPA8, ACACB, HTN3, SV2B, VGF, DAO, AKT2, XRCC5, TRIM11, DDR1, SF3B1, PRDX5, CISD2, PDLIM5, ERBB2, SACK1A, TIMM13, LPA, NACC1, HSPA1L, PICALM, RPL23, HPR, FBXW11, ACO1, HIRIP3, PLA1A, RAP2C, NFATC1, PCK2, MST1R, EGLN3, CACYBP, SRPK1, STAT5A, TEX10, SHMT1, IMPA2, TNFSF10, GCG, IL4, RPL36, GLDC, UCHL3, EPS8L2, DUSP6, CALCOCO1, HSPA2, LDLR, ACTA2, SREBF1, PRL, GPX2, SIRT2, BNIP3, AK3, ACSS1, GAB1, CDC25C, NUCLEOLIN, BMPR2, CBS, XRN2, SERPINA3, SFRP4, PVALB, IL4I1, IRF6, FOXK1, STX1A, BCL2, POLR2B, GPX3, MINPP1, EPAS1, ARID1A, USP53, CHMP2B, SELENBP1, CCR7, PAG1, ANKRD22, PRKACB, NUP50, CD37, RPAP2, UBR5, FER, CDK4, CAND1, TSR1, BHLHE40, PGRMC1, IKBKB, CTNNBL1, IQGAP2, DLC1, HVCN1, PDP2, SLC25A12, FBXO7, AQP7, CUL4B, SEMG1, PPP1R3A, UHRF2, CSTF1, ISL1, IL23A, SERPINB5, LMNB2, FOXC1, OXR1, CST6, WWC3, GLP1R, RPS6, CD44, PDZD11, HMG20B, SEMA5A, PPM1B, ABCF3, PRMT5, HMGCS2, KLK6, PAPPA, YTHDF2, PPP1R1B, CTSZ, APOD, PPP1R13L, KLF12, IFIT2, SYVN1, LUC7L, FAF2, PGRMC2, RPL30, IDH2, SPAG1, TGFBI, AKR1A1, TEX264, CASP3, ORMDL3, DYRK1B, MBP, SPEG, SFXN1, SLC25A6, IL9, ENO1, CA2, IMMT, UBA1, ATP2A2, TTLL12, MFAP2, ILF3, RECQL4, P2RX4, FXR1, FZR1, PLA2G4C, HNRNPUL2, DERL3, TMEM207, RGL4, EIF2B5, SOAT2, CENPA, ADA, FGF21, RUFY1, PRKG1, SMG1, SLC27A4, TFAM, RAB20, SSRP1, CARM1, IPO5, TFF1, PYCR2, GPNMB, IL1B, NEDD4, SCO2, PDCD6, IFIH1, CDH1, CEBPB, BNIP3L, ABI1, NPTX2, NUP214, TRIM46, HNRNPF, ADRB3, IFI27, GLO1, IL33, HSP90AA1, DUSP19, ARIH2, NLRP3, PABPC4, CSK, FAM120A, TEAD1, YTHDF3, SIRT3, EGLN1, FBXO11, PPP2R2B, NDUFA10, TET2, DNAJB1, NNT, CALCR, ACADSB, ATF1, PSMC2, EREG, RPE, ADRA2A, GLUD2, APOC1, PPRC1, SDHB, APC, EEF2K, SLC25A13, TUBB3, RUNX1, ACTN1, TAGLN, ARAF, DSG1, ZFP91, TLR8, PDCD1, RPIA, MORC2, FHL5, C5AR1, LMAN2, SEH1L, RSAD2, PFKFB4, FUS, UBA6, LPAR3, CIDEC, EIF4EBP1, AGTR1, TNF, BLOC1S3, CXCL14, ELK4, MDH2, NUP37, BCR, PIN1, MTAP, FOXJ1, PRKAA2, FUBP1, GNB2, NPAS2, NUP93, SIRT7, RUVBL2, SLC37A2, HNF1B, SLPI, TNKS, FBXO17, SPP1, ATXN10, USP37, SLC16A1, TK1, PCNA, ATP6V0A1, ACACA, TRIM31, ESR2, TRIP6, EPHB6, CDCA8, SLC25A22, PRKCSH, USP13, HEATR1, STK38, MZF1, SPHK2, SLC17A1, DNAJC7, JMJD1C, NT5E, ACADL, PSMA5, RCOR1, USP9X, WRN, ADIPOR2, ROBO1, CYGB, CASP1, NSUN2, CD226, PARP14, FCER1G, ASPN, MLH1, PDK3, KRT73, CA9, LGALS1, ADCY2, SNRPF, ZNF587, UQCRC1, RILPL2, ATR, NFKB1, STS, CPVL, SLC2A2, DEPDC1, HAT1, PPARGC1B, UBE3B, ALX4, ATP1A2, TRPM7, MLXIPL, WWP2, CDH3, GNA15, NACA, IGF1R, SIX1, PDHB, CD163, HOXC13, ATP6V1B2, PTP4A2, BUB1B, NOC3L, MKLN1, IL7R, GPT2, GBE1, ABCG2, KL, TNFRSF10B, SPTLC2, GNL3, PHIP, MATR3, BAD, LRRC23, GPC3, TMED10, CHKA, SLC5A1, EIF2S2, LARP4, SURF4, ASS1, PITPNA, HSF1, LHPP, ADSL, BACH1
Column: 13018_2025_6072_MOESM1_ESM.docx-0-GLRGs_5

Paper: PMC12254979
